Gene lists read by software from the paper's tables and supplementary files (Rummagene). Names were converted to human gene symbols, whatever the organism studied; row order is not kept.

Genes (9): TNFAIP6 IDO1 COL1A1 HGF IL6 C1QTNF3 PCNA GAPDH FGF2
Column: Table_1.DOCX-0-Target_gene
Caption: based on threshold cycle number. The sequences of the gene-specific primers are shown in **Supplementary Table S1**  Click here for additional data file

Paper: PMC7642065
